Paper: PMC9126026
Source: Rummagene, which extracts columns of genes from supplementary tables. Genes are given as human symbols even where the study used another organism, and not in the table's order.

Column: MCO2-3-e139-s001.docx-4-Gene_Markers
Caption: female lung cancer patients while only associated with poor PFS in male patients (Table **S1**)  Supporting information  Click here for additional data file
Genes (58): GZMA, CCL2, BCL6, KIR3DL3, FGFBP2, CXCR6, IL10, DUSP4, CD3D, ITGAE, IRF5, FOXP3, GZMK, GATA3, STAT1, STAT4, FCGR3A, GZMB, IL13, MS4A4A, CD8B, MYADM, STAT5B, KIR2DS4, CCR8, CD68, VSIG4, TCF7, HLA-DQB1, KIR2DL4, IL21, CD163, CD86, IFNG, KIR3DL1, LEF1, HLA-DPB1, PDCD1, CD3E, CX3CR1, IL17A, CTLA4, CCR7, KIR2DL1, LAG3, CD2, STAT3, CD69, SELL, KIR2DL3, KIR3DL2, CD8A, CD79A, HLA-DRA, STAT5A, CD19, STAT6, HLA-DPA1
